Paper: PMC3177992
Source: Rummagene, which extracts columns of genes from supplementary tables. Genes are given as human symbols even where the study used another organism, and not in the table's order.

Column: v1.xml-Table_3-Unnamed_0
Genes (6): UGT1A1, UGT1A10, UGT1A7, UGT1A8, UGT1A9, UGT2B7
